Paper: PMC12219754
Gene lists read by software from the paper's tables and supplementary files (Rummagene). Names were converted to human gene symbols, whatever the organism studied; row order is not kept.

Column: 41598_2025_Article_5251.nxml-Table_3-Function; 41598_2025_Article_5251.nxml-Table_4-REILA_vs
Genes (10): F9, ATP5PF, F5, F11, F3, F10, F2, F7, F12, F8
